Source: Rummagene, which extracts columns of genes from supplementary tables. Genes are given as human symbols even where the study used another organism, and not in the table's order.

Genes (7): CD274, CDKN2A, CDKN2B, HLA-A, MTAP, PDCD1LG2, RAD51D
Column: medi-104-e41165.nxml-Table_2-Gene

Paper: PMC11709148
